Paper: PMC10131303
Gene lists read by software from the paper's tables and supplementary files (Rummagene). Names were converted to human gene symbols, whatever the organism studied; row order is not kept.

Column: 13018_2023_3802_MOESM3_ESM.docx-0-Gene_Name
Caption: miRNA could bind to the **3**  Additional file 3: Table S2. The list of the down-regulated genes in GSE110606
Genes (228): ACOT11, ACTC1, ADAMTSL3, ADCY2, ADGRG2, ADRA2C, AGR2, AKR1E2, ALDH3A1, ANK3, ANKRD65, ANOS1, AOC2, AOPEP, APBB1IP, APOD, AR, ASNS, ASS1, ATF5, ATP1A3, B4GALNT3, BEX2, BLOC1S2, BMP2, BMP6, BST2, BUB1, CA2, CACHD1, CADM1, CCDC158, CCDC85A, CD24, CD4, CDC45, CHAC1, CHI3L2, CHRDL1, CKB, CLIC6, CLMN, COL11A1, COL11A2, COL15A1, COL9A2, COL9A3, COLEC12, COMP, CRTAC1, CST6, CYTL1, DGKI, DMKN, DNER, DPF1, DPP4, DRC11, DSG2, DSP, DUSP15, EBF3, ECRG4, ELAPOR2, ELMO1, EN1, ENPP1, EPHX2, EREG, ESM1, ESPNL, F3, FAM86B1, FAT3, FBXO2, FBXO27, FGF1, FGF13, FGFBP2, FGFR3, FKBP5, FLRT2, FNDC1, FOXQ1, FRZB, FXYD6, FZD1, GAS7, GGH, GLDN, GPAT2, GPC6, GPR68, GPX3, GYPE, HAPLN1, HRCT1, HYAL1, ICA1, ICAM2, IHO1, IL13RA2, IL3RA, ISM1, ITIH5, KBTBD8, KCNB1, KCNC4, KCNK2, KCNQ3, KCNQ5, KRTAP2-3, LBH, LDLRAD4, LGR5, LMX1B, LOXL3, LUM, LY6K, MAGED2, MAOB, MCOLN2, MDFI, MECOM, METTL27, MFAP3L, MILR1, MKX, MRAP2, MYPN, NEBL, NFATC2, NKAPL, NOMO3, NPTX1, NREP, P3H2, PCOLCE2, PDGFC, PDPN, PEG3, PID1, PITPNM3, PKP1, PLA2G2A, PLPP1, PLXDC2, PNP, PODXL, PRG4, PRIMA1, PSAT1, PTER, PTGFRN, PTGS2, PTPN6, PTPRD, QPCT, RAI2, RAMP1, RASGEF1A, RBP4, RCAN1, RETREG1, RGS14, RGS16, RGS22, ROBO3, RSPO3, S100A1, S100B, SCIN, SCRG1, SCUBE1, SDK2, SEC14L6, SEMA3A, SEMA3C, SEMA5A, SERPINA1, SERPINA3, SERPINA5, SERPINE2, SERPINI1, SFN, SGCA, SH2D4A, SHANK2, SHISAL1, SHROOM3, SIPA1L1, SLC29A1, SLC2A9, SLC35F2, SLC39A14, SLC5A3, SLPI, SMN2, SNORC, SOX9, SPATC1L, SPDYE16, SPRY4, SPX, SSX2IP, STK26, STXBP2, SYBU, TAFA5, TBX4, TIMP3, TIMP4, TIPARP, TNC, TNFAIP6, TNFRSF12A, TNFRSF1B, TNNC1, TUBB2A, UAP1, ULBP1, ULBP3, VLDLR, VWA5A, WWP2, ZFHX4, ZNF385B, ZNF385D
